Gene lists read by software from the paper's tables and supplementary files (Rummagene). Names were converted to human gene symbols, whatever the organism studied; row order is not kept.

Genes (266): MYB, TNC, PDE9A, C2CD4A, STAT5A, SLC16A9, PTGES, IRAK2, C1QTNF1, TRIM10, SYNPO2, MEOX2, ADAMTS5, VSTM1, CXCL6, SELE, CDK15, FLRT3, NFKB1, UGT2B28, PRR16, TNFRSF9, CCDC85A, CYP26A1, EFNA1, RIGI, CREB5, LYPD1, TOX, FMNL3, PRKCQ, CDC14A, IL17F, SLC12A7, SERTAD4, TMEM132E, OPTN, TMEM37, FGFBP1, CXXC4, SGPP2, LYPD6, PNKD, ZFP36, NFATC1, STX11, HUNK, HRH1, CHST15, LARP6, PAPPA, SOCS2, RASA3, TXNIP, CLCN4, FZD4, KRT2, SSTR2, CSRNP1, HIVEP2, CD69, FST, BMP2, TRIM47, MICB, RGS2, TAPBP, TAFA2, ANTXR2, ZHX2, ETV6, BTK, FAT4, NFKBIZ, PPP4R4, STC1, PARP8, GJA3, CALCB, CXCL10, RAB3IP, TMEM100, ISL1, CD83, ID1, KIT, LRRTM4, TFPI2, PLAU, CXCL3, ETNPPL, RFX6, LZTS1, OR51E1, SRSF12, TENT5A, NFAT5, PELI1, TGFA, CITED2, CCL20, DKK1, BMP5, ICAM1, USP43, ROR2, CLEC2D, F3, ST6GALNAC5, PPP1R15B, SCHIP1, IER3, DNAJC22, IL6ST, ZBTB46, LRRN1, SORBS1, PTCH1, EMILIN2, CGA, KLF15, NR4A3, IL32, BCL6, CALCA, NUP153, SESN3, TNF, SERPINB8, YPEL5, PRSS23, MAP3K8, FAM167A, SSTR1, KCNN3, MAML2, TMEM52B, SERTM1, PHLDA1, CXCL1, DMRT2, CYB5R2, GPR39, BCL3, SERPINA3, MSX1, FRMD4B, ETS1, LGI1, SOX12, PTX3, BCAR3, FRY, DEPP1, CD70, MAP2K5, PDE4B, CRIM1, RNF207, RELB, IGSF3, PTGER3, GRAMD2B, OSR1, SDC4, HOXA11, PATL1, CXCL8, SOX9, FIBIN, RNF144B, VCAM1, FAM20C, EOMES, TNFRSF19, VLDLR, NR3C2, RGMA, LMO2, ALOX5, SEMA6D, SERPINA6, CCL7, PCDH17, PCDH7, FAM111A, NRP1, NFAM1, HAS2, FAM13C, YAF2, IRF1, JDP2, UNKL, TIFA, CXCL11, RAP2C, HAND1, TRIM9, EYA1, FEZ1, CEMIP, KCNJ3, PHLDB2, NR2F1, ANKRD60, PPP1R15A, PHACTR3, SDC1, NFATC2, DLX3, BIRC3, SLC16A6, NEDD4L, STC2, EPHA4, CCL2, WNT16, NFKB2, TNFAIP3, FAS, MAML3, JUNB, DDO, EGFL6, DDR1, RIMS1, ZNF697, MN1, SIX5, CYLD, PCDH18, COL12A1, PDGFRA, DACT1, CXCL5, NFKBIA, SHISA2, TNFRSF10B, CCL1, ARRB1, FAM186A, REL, CXCL2, BMF, PLA2G4C, SYT4, SLC25A43, KCNJ2, B2M, TLR7, PDE4A, RHOBTB2, ICMT, RTN4RL1, SLC24A4, MAB21L1, ARL4C, KLF9, PLPP3, RNLS, BDKRB2, TUBB2A, GADD45B, ABCA5, IRF2
Column: pone.0039847.s001.xlsx-Comparison1-Gene_Symbol
Caption: The complete and detailed lists of significant genes from all comparisons are provided in **File S1**  Complete and detailed lists of significant gene expression changes from all comparisons are provided in File S1. (XLSX)  Click here for additional data file

Genes (235): MN1, TOX3, FMNL3, BRINP2, STC1, DNAJC22, RHOBTB2, SOCS2, FRMD4B, CXCL2, LRATD1, OSR1, TAP1, PPP4R4, NEDD4L, PHLDB2, TXNIP, CDC20B, SERPINB8, PCDH18, PATL1, THRB, NFAM1, FEZ1, COL12A1, SSBP1, CXXC4, IRF2, GADD45B, B2M, ZNF365, HAND1, NFKB2, SERTAD4, USP43, C2CD4A, LZTS1, CCL1, SLC16A6, SERPINA3, BMF, RIGI, SDC4, NGFR, LRRTM4, TNC, MICB, ARL4C, KLF9, ICMT, MAP3K8, EFNA1, DUSP8, TNFAIP3, EMILIN2, PLA2G4C, CCL2, SSBP3, BMP2, SIX5, CXCL6, PRRX1, TIFA, MEOX2, MFHAS1, WNT16, YAF2, FAM111A, RASGRP1, PTCH1, CXCL10, IL18R1, JUNB, CALCA, SYNPO2, RAPGEFL1, BIRC3, PLCE1, RAB27B, TRIP10, DACT1, NFKBIA, KLF4, TAPBP, PDE4A, DDR1, TRAF3, MAK, KLF15, KIT, CALCB, IL32, TUBB2A, SRSF12, LGALS1, MSX1, ABCA5, TLR7, APLF, PPP1R15A, TNFRSF10B, MAP2K5, NKD2, GPR39, VLDLR, KCNJ2, SERTM1, SLC12A7, TNFRSF9, PHLDA1, EPHA4, C1QTNF1, MAML2, HAS2, ADAMTS5, CXCL8, PTGES, CCL20, CGA, FGFBP1, ST6GALNAC5, IRF1, CHST15, PRSS23, PHACTR3, NAV2, ZFP36, BCL3, KLF5, CFAP52, ICAM1, ELMOD1, RPL35A, SLC16A9, PARP8, MFAP3L, RASA3, NFE2L3, RNF144B, EYA1, CXCL3, PSMD7, PCK1, RELB, HUNK, FAM167A, VSTM1, SORBS1, IRAK2, EBF2, SLC30A3, DEPP1, UNKL, FIBIN, NUP153, TRIM10, PNKD, PDE9A, CYLD, CLCN4, TMEM52B, FAS, TNFRSF19, SGPP2, CD83, OR51E1, DRAM1, ARRB1, LARP6, KCNN3, HIVEP2, SSTR2, PLAU, OPTN, BTK, EPPK1, EMP3, NFKB1, BCAR3, CXCR4, CRIM1, ZBTB46, HGF, ZNF697, CYB5R2, FAM186A, CD69, LYPD1, TNF, STX11, NRP1, NINJ1, NFKBIZ, MYB, ZHX2, OBSCN, YPEL5, TOX, LRRN1, RNF207, TMEM100, SELE, NR3C2, CYP26A1, RAB3IP, SUSD4, SHISA2, TRIM47, IGSF3, CLEC2D, LURAP1L, NFATC1, DMRT2, ETS1, NFATC2, VAV3, TFAP2C, JAM2, CCL7, TFPI2, DDO, CSRNP1, CXCL1, SSTR1, LYPD6, SLC2A6, FAM13C, HRH1, EGFL6, PDE4B, VCAM1, IL6ST, IER3, PTX3, NR4A3
Column: pone.0039847.s001.xlsx-Comparison_2-Gene_Symbol

Genes (18): ATF3, H4C2, PSPC1, MAFF, H2AC6, SKIL, FRMPD4, DUSP8, KDM6B, OVGP1, CLCN5, DTNA, CREBRF, PHF21B, CHAC1, ZNF79, NFAT5, PPP1R15A
Column: pone.0039847.s001.xlsx-Comparison_3-Gene_Symbol

Genes (206): LSMEM1, PHC3, MXD1, QKI, HSPA6, KDM7A, H2AC6, ROPN1L, GNGT1, CFAP69, PDE10A, ERC2, ODAD4, INSC, ZFAND2A, CALCB, SETD4, KDM6B, TAF1D, ZIK1, ACTN2, KANSL1, ZNF79, IQCH, ZNF654, OVGP1, CSRNP1, HEY2, ZNF34, TNF, FSD1L, H4C2, OVOL2, ARID4A, CSNK1A1, SERAC1, SRSF7, TARS1, ZNF557, LIN37, FUT1, ZFC3H1, N4BP2L2, XRN1, ALDOC, CCNL1, CCDC174, WDR33, ZNF416, OCIAD1, YAF2, DUSP8, CTH, SLFN5, CEMIP, ATOSA, CYP27B1, SRSF11, RAB30, BEST1, RSPH3, CNTROB, HCN3, PHF21A, MEOX2, NKTR, RIT1, CAMK2N2, ZNF548, HELLS, TBC1D12, HCFC2, RIMKLB, TTLL7, RIOK3, TINCR, RSPH9, ADPRM, GADD45B, ZBTB46, TMC7, NHLH2, MTMR11, EDNRB, CACNB1, H4C11, GAB2, PHF21B, ZMYM5, MAK, CDK5R2, FAM24B, GOSR2, LINS1, AJUBA, ABCG1, INHBE, RNF181, ANO2, ADGRG6, USP36, PRR14, RUNDC3A, ZNF211, PSPC1, RSRC2, SFRP4, PTBP2, ARMCX3, KLF10, DNAH17, SPATA2L, BMAL1, PPP1R15A, TMEM198, DZANK1, PKLR, SFPQ, SEC31A, MAFF, SLC25A25, ATF3, PKD2L2, PLA2G4C, CEP95, WHAMM, NAIP, CARS1, SESN2, AOC2, FBXO9, FOXP2, HRK, TCHH, CLEC4A, ELSPBP1, CCT8, TFEB, SULT4A1, INTS6, PAPPA, FBXL20, PLEKHM1, ZFP69B, USP49, PIBF1, ZNF383, OR51E1, KIF1A, TCF25, VEGFA, ASB7, CRYAB, DCDC1, ZIC5, FOSL2, DNAJB1, CEP83, ERAP2, CELSR3, HFM1, CFAP53, INTU, KLHL20, DNMT3A, TYMS, CACNA2D3, CHAC1, DOCK9, ZNF256, SLF2, ST7L, SPATA6L, CREBRF, PLIN1, ESRP1, MIB2, EFNA1, CHD2, ANKRD60, CCDC93, RASSF1, TYW5, SRSF5, NEBL, SYT14, ZNF473, CLEC2D, YTHDC1, PRR4, TCERG1, AMOTL2, FOXJ3, ENAH, ZNF418, MPP3, LVRN, NR2E1, DCAF17, ZBTB21, NFAT5, SYT11, INSM2, CYLD, OXTR, CLHC1
Column: pone.0039847.s001.xlsx-Comparison_4-Gene_Symbol

Genes (288): NFKB2, HGF, PDGFRA, LRRTM2, OR51E1, CSRNP1, HUNK, PTGES, KCNJ12, HOXA11, TLR7, HIVEP2, DUSP8, IL7R, FAT4, EGFL6, SSTR1, KLF15, BRINP2, FRMD4B, PDE9A, TNF, SELE, NR3C2, BCL3, SYNPO2, FIBIN, PCK1, MFHAS1, FOXP2, BTK, DNAJC22, KAT6B, TRIM10, SERPINA6, DLC1, PPP1R3D, KCNN3, TMEM52B, EYA1, LRATD1, TIFA, CRIM1, FZD8, KCNC4, MAFF, PTCH1, FAM186A, LRRN1, CXCL3, LARP6, RASA3, UNKL, ENPP5, RNF207, TRIB3, PALMD, DDR1, CALCA, HOXB8, ADRA2A, SHISA2, MUC1, OR51E2, PDE4A, SDC4, PRTG, LRRTM4, SORBS1, PPP4R4, MAML3, PLA2G4C, TAPBP, C2CD4A, CD83, CDC20B, TGFA, ITGA2, GCM1, MYRFL, CCL7, EFNA1, ZFP36, PHLDB2, KIT, BMP4, CGA, LZTS1, IRAK2, NR2F2, EOMES, TRIM9, CARS2, KLF9, SDC1, MAML2, MAP3K8, NR4A3, RTN4RL1, TNC, TFPI2, GPR39, NRP1, TENT5B, CYB5R2, RAPGEFL1, CXCL10, SLC12A7, DEPP1, STAT5A, ETS1, FEZ1, ABCA5, N4BP3, CDH7, TLR5, IL18R1, ANKRD60, VCAM1, SIX5, INO80C, KLF7, BCAR3, FZD4, RELB, HRH1, PCDH7, SGPP2, NFATC1, CXCL11, IRF1, EBF2, PTX3, TSHZ3, TMEM100, TNFAIP3, NFKBIZ, CXCR4, CXCL6, PAPPA, PLAU, ZNF233, OPTN, FST, LGALS1, TAFA2, F3, SOCS2, POU3F2, PLPP3, ST6GALNAC5, NUP153, ZNF365, HAND1, MYORG, C1QTNF1, RNF144B, SLC24A4, SEMA3G, DDO, ETNPPL, NFKB1, ISL1, BMF, SOX12, MN1, RIPK2, CXCL2, COL12A1, ZHX2, PARP8, CYP26A1, JUNB, RAB3A, BHLHE41, PLCE1, ARL4C, SLC16A6, TMEM37, IRF2, PHLDA1, TCIM, PDE4B, PHACTR3, NFKBIA, TNFRSF9, TNFRSF19, SLC2A6, CLCN4, RHOBTB2, SERPINB8, KRT2, SSTR2, CXXC4, IL32, NFAM1, VLDLR, LMO2, NEDD4L, DACT1, PNKD, ICMT, RGMA, FAM111A, CHST15, SMAD6, NFATC2, IRS1, FGFBP1, FAM20C, YPEL5, CXCL5, HRK, FGF9, GFOD1, SLC16A9, FAM167A, EPHA4, PATL1, KLF5, ICAM1, MSX1, CD69, RUNX1T1, CXCL8, ADAMTS5, EPHA7, NKD2, KCNJ2, TXNIP, VAV3, MEOX2, CCL1, KCNN2, EMILIN2, CCL20, RAB3IP, IL17F, LYPD1, CLDN23, CALCB, ROR2, CCDC85A, APLF, DMRT3, USP43, KLHL14, TSHZ1, MAP3K5, FAM13C, TGFBR3, CCL2, SLC30A3, ST8SIA4, PCDH18, IER3, OSR1, SOSTDC1, DLX3, FMNL3, PROX1, RIGI, BMP5, STX11, AOPEP, BIRC3, CFAP52, MYB, COL4A6, TRIM47, DCAF5, ARRB1, NECAB1, IL6ST, PPP1R15B, HOXD1, SIM1, LYPD6, CLEC2D, SERPINA3, DLX1, BMP2, CXCL1, SERTM1, DMRT2, PRSS23, SRSF12, WNT16
Column: pone.0039847.s001.xlsx-Comparison_5-Gene_Symbol

Genes (321): IL17F, PLA2G4C, TRIP10, NFE2L3, MAML2, LGR5, CRYAB, ZNF333, JUNB, FMN2, RAP2C, PAPPA, NFKBID, PDE4B, KLF9, NHLH1, SORBS1, DAAM1, CXCL10, HOXA6, SELE, RIPK2, ABCA5, MAP3K8, PI3, DMRT3, ZNRF1, LRRTM2, RNF207, HOXA13, CXCL5, SERTM1, ST6GALNAC5, DUSP6, GCNT2, PCDH9, TNC, GNAO1, SLC24A4, HOXD13, STAT5A, GFOD1, PNKD, HMOX1, FGF9, CXCL11, SOCS2, PLAU, STX11, KCNN2, FST, SIX5, IFIH1, PARP8, CDH7, NEDD9, RAB3IP, CFAP52, PHLDB2, BTK, MYB, RELB, NR4A2, BCL11A, LGALS1, TMEM52B, TFPI2, DUSP4, HOXA11, NKD2, N4BP3, CSF1, PDGFA, NFKB2, KCNJ12, CCL2, MN1, PIK3R3, TNFRSF9, BMP2, RAB3A, PDE9A, APLF, PTPN2, TSHZ3, ARHGAP28, PTCH1, ARL4C, EGLN3, COL12A1, GJA3, IRAK2, GCNA, ID1, PCDH18, PLCE1, MAP3K5, DNAJC22, ARRB1, USF3, IRF1, SLC12A7, HUNK, MAFF, BCL11B, SLC1A1, NINJ1, MECOM, TNF, SIX2, FZD4, VSTM1, SYNPO2, TRIM10, FAM20C, DMRT2, DACT1, NFATC1, HIP1, MSRB2, ARSK, ATM, BIRC3, NFKB1, LZTS1, PCDH7, MEOX2, SDC4, PHACTR3, TRIB2, IER3, CCL1, LMO4, SERPINB8, DKK1, IL32, TSHZ1, PAX6, EPHA7, RNF144B, HOXB7, NRP1, GAS1, BCL2L11, PRTG, TMEM100, VGLL3, ICAM1, SEMA6A, DEPP1, ETV1, RUNX1T1, ADAMTS5, MYC, ZNF365, MICB, IKBKE, FMNL3, ENC1, CALCB, SLC6A6, DLX3, FAM186A, GLRB, TUBB2A, CLCN4, IRF2, PKHD1, OR51E1, CXCL8, KLHL41, LDLRAD4, SMAD6, PAG1, RGS2, DDR1, SNCA, VCAM1, MTUS1, PRAG1, EPHA4, CC2D2A, BCL3, TSPAN5, BMP4, MICU3, FRMD4B, EYA1, WNT16, TNFRSF19, F3, TLR7, POLR2A, LPAR3, SSBP3, DUSP8, PRSS23, OSR1, PTGR3, LRRC49, NUP153, HRK, PTGER3, TXNIP, PLPP3, BHLHE41, USP43, TFAP2A, TRIM47, C2CD4A, BMF, IDS, TNIP1, FAM13C, FZD5, SLC16A9, CYLD, CGA, DDO, CFAP43, LARP6, RAPGEF2, TGFBR3, TANK, SLC16A6, TIFA, LYPD6, ST8SIA4, TMEM74, JDP2, NEDD4L, PCK1, SGPP2, PIWIL4, KLHL14, NFKBIZ, CXXC4, CHST15, FEZ1, PDGFRA, DACH1, HOXB5, GRAMD2B, SOX2, CXCL3, STC1, PATL1, TRMT2B, CHD9, PBX1, LRATD1, CXCL1, SLC30A3, NFATC2, CLEC4A, RND1, SEMA6D, ZFP36, KIT, ID2, ALDH3A2, CYP26A1, PHLDA1, PPP4R4, POU3F2, HAS2, TENT5A, NFKBIA, C1QTNF1, GPR39, SYT9, PTGES, CD69, HOXB9, CHST2, ALX1, DLX1, SSTR1, TNFAIP3, EBF2, FGFBP1, SERPINA3, EFNA1, LRRTM4, IRS1, CXCL2, GFPT2, SLC30A4, OPTN, EGFL6, MAML3, CXCL6, ZNF608, BCAR3, HOXA5, NFAM1, TAFA2, MSX1, LYPD1, ZNF418, CITED2, HRH1, SSTR2, FIBIN, HAND1, PLCL1, CD83, TAPBP, CCL20, RHOBTB2, ETS1, GCM1, SHISA2, TMEM37, PTX3, BDKRB2, FAT4, TGFA, KCNC4, CCDC9B, RAPGEFL1
Column: pone.0039847.s001.xlsx-Comparison_6-Gene_Symbol

Genes (33): CHAC1, SLFN5, ISG20, H2AC6, OVGP1, TESMIN, PHF21B, WNT6, UNC5CL, PSPC1, TMEM144, CYP27B1, MYRFL, TLR7, SOX30, ZNF473, DUSP8, RASD2, GLI1, ELSPBP1, SEC31A, CD14, ICAM1, ZNF79, TINCR, ODAD4, MAFF, GCM1, CRYAB, PDE10A, SCG5, ESRP1, ZNF10
Column: pone.0039847.s001.xlsx-Comparison_7-Gene_Symbol

Genes (352): ENAH, TMEM64, GAB2, RGS5, AMOTL2, GKAP1, ZNF57, PCF11, SRSF11, ZNF239, ZNF256, FAXDC2, XTBD1, WNT6, ZNF79, USP30, ULK4, ISG20, ZBTB2, TMEM200A, ZFP2, ZNF776, SLC9A9, RIMKLB, ZNF557, FOLR1, CXCL10, C19orf18, PLEKHM1, ZIK1, SHC2, KLHDC10, CCDC66, CREBRF, BTN3A2, CNOT4, PSPC1, C2CD3, CDH11, LINS1, CIDEC, GDAP1L1, PAX3, KCNJ4, ZNF649, HSPA6, DNAJB1, ZNF408, KCNMB3, SNCA, PAPPA, CSNK1A1, ZNF654, EGR1, LIN37, ACE2, ST7L, CHAC1, BMP8A, HEY2, CYP2E1, CENPA, PARD3B, ZNF200, VEGFA, RNF181, FRMD3, PHF21B, DUSP8, ZNF423, YJU2B, ZCCHC18, TRMT2B, ZNF222, POFUT2, SNAPC4, TBX18, CACNA2D3, GLIS3, C1QTNF3, TSTD2, EBF2, CLTRN, WDR64, FAM193A, KLHDC1, MACROD2, BMAL1, BPNT2, PRSS12, CDRT4, ARMCX3, ZNF250, RSPH4A, PIWIL4, NDRG4, PTPRE, ZNF430, SYT11, ZMYM5, PRKCA, RUFY3, GORAB, HELLS, TTC21A, SAYSD1, CLEC4A, ALDH1B1, RASSF1, HK2, H4C11, OVGP1, CTH, C2CD2L, ZNF230, TYW5, SERAC1, INHBE, ARID4A, ENY2, ATP9B, MXD1, RASD2, LYPD1, RUNDC3A, USP36, PRR4, NTS, ODAD4, TRIM11, UNC5CL, FZD4, TINCR, GM2A, SPIN3, ZNF92, ZNF317, PDE4DIP, GAP43, SLC43A1, HCFC2, ZNF383, KRCC1, ADAMTS5, CDK12, KDM7A, TRIB3, CYTH2, NR2E1, PRPF18, N4BP2L2, INSM2, ELSPBP1, SERTAD1, ZNF16, ADPRM, LYG1, SEC14L2, ANAPC1, ZNF570, PANK2, GNGT1, GARNL3, RBL1, C3orf62, MTMR11, ADAMTS6, SHISA2, SPATA2L, CYP27B1, CHD9, TMEM198, TRIM22, SOCS3, ZSCAN12, SLC29A1, ZNF34, FSD1L, PHF1, ZNF333, KLF15, ZNF416, SLC25A25, ZNF10, MAFF, IQCH, NUDT10, GLI1, MYC, XRN1, BAG3, ZNF184, PILRA, FUT1, ZSWIM9, CEP95, SLC25A42, IDS, ARSK, OVOL2, SESN2, ZNF8, EML6, H4C2, FOSB, DNAH17, MAGEE1, DLGAP1, SFPQ, PPP1R15A, PLAC8L1, CFAP43, C3orf70, JHY, FBXL20, INSC, FGF21, PHC3, RAPGEF3, HELQ, PLA2G4C, CDKN2AIP, ATOSA, UAP1L1, AOC2, CELF6, ICAM1, ATP6V1G2, GPAT4, HCN3, CACNB1, KLHL24, BEST1, TBX19, CRYAB, SLF2, H3C6, DNAI4, KDM6A, STC2, DRC4, PPP2R5B, SEC31A, GABBR1, ZNF432, FUT4, OXTR, C21orf91, INTU, CATSPER3, RNLS, ISL2, TFEB, PKD2L2, ESRP1, ZSCAN20, NREP, KDM6B, RNASE4, SLC3A2, TMEM144, METTL8, AJUBA, ZRSR2, ROPN1L, ZNF418, ZIC5, GCM1, TTLL7, RSRC2, ATF3, ALDH8A1, ACTN2, C6orf141, ZNF274, INPP5E, ITGA8, CHD2, RSPH9, CDT1, TARS1, INTS6, CEP83, GATA3, OLIG2, SLC1A1, ERC2, SARNP, SH3YL1, TRPA1, PCLO, ZNF14, AK8, NUPR1, ACSM3, SULT4A1, CA12, DEDD2, CLHC1, MRO, ZNF473, MAFG, CELSR3, PTBP2, HFM1, PIBF1, RAB30, NHLH1, DZANK1, LRATD1, ABCG1, ZNF700, FOSL2, KHDRBS1, CD24, ZNF211, LPXN, ZRANB3, RASGEF1A, SEC24A, GABBR2, LVRN, AQP1, RGS7, OR51E2, PPP1R12B, TAF1D, TSHZ2, CAMK2N2, GPR37, PDGFRA, BMP5, CCDC88A, ZNF285, UPF3A, CCNL1, RCOR3, CTSO, H2AC6, KANSL1, KCNT2, ZNF621, AP3B2, ZFC3H1, PKLR, GCNA, FOXJ3, RIT1, CFAP69, ZFAND2A, KIT, C5AR1
Column: pone.0039847.s001.xlsx-Comparison_8-Gene_Symbol

Paper: PMC3391194
